Paper: PMC6282204
Source: Rummagene, which extracts columns of genes from supplementary tables. Genes are given as human symbols even where the study used another organism, and not in the table's order.

Column: mBio.02287-18.nxml--Formulation_code
Caption: D-Ag recovery rates of greater than 80% upon lyophilization were selected for further optimization (**Table 3**)  List of candidate formulations for sIPV lyophilization and percent recovery of D-antigen following lyophilizationaF1F2F3F4F5F6F7rF8F9F10F11F12F13F14F15F16F17F18
Genes (10): ATP5PF, F10, F11, F12, F2, F3, F5, F8, F9, MAMLD1
